Paper: PMC6189062
Source: Rummagene, which extracts columns of genes from supplementary tables. Genes are given as human symbols even where the study used another organism, and not in the table's order.

Column: 41416_2018_Article_260.nxml--Gene
Caption: In previous studies, we have evaluated protein expression of KLK5 (ref. 19), KLK6 (ref. **2**)  Association between KLK4–7, MSN and KRT19 expression in advanced high-grade serous ovarian cancer patients (FIGO III/IV)Total number of patientsKLK4LowHighKLK5KLK6KLK7
Genes (6): BMP4, BMP5, COL1A2, COL5A2, F10, MMP1

Column: 41416_2018_260_MOESM1_ESM.docx-0-Gene
Caption: ROX Mastermix (Agilent Technologies, Waldbronn, Germany), 25 ng/well cDNA and 20 µM primers (Table **S1**)  Supplemental material
Genes (15): BMP4, BMP5, COL1A2, COL5A2, F10, HPRT1, JUNB, KLK4, KLK5, KLK6, KLK7, KRT19, KRT7, MMP1, MSN

Column: 41416_2018_260_MOESM1_ESM.docx-3-Gene
Caption: ROX Mastermix (Agilent Technologies, Waldbronn, Germany), 25 ng/well cDNA and 20 µM primers (Table **S1**)  Supplemental material
Genes (73): ACVRL1, AHNAK, BAMBI, BMP2, BMP4, BMP5, BMP6, BMPER, CAMK2N1, CCN1, CCN2, CHRD, COL1A2, COL5A2, CSF2, DSC2, DSP, EGR1, EGR2, EMP1, F10, F2R, F2RL2, FN1, FZD7, GDF5, GDF7, HBEGF, HERPUD1, HMGCR, ICAM1, ID1, ID2, IGFBP4, IL13, IL6, ITGAM, ITGAV, ITGB1, JAG1, JUNB, KANK4, KLHL24, KRT19, KRT7, LTBP1, MMP1, MMP3, MMP9, MSN, PDGFB, PLAU, PLEK2, PTPN11, RGS2, SERPINB2, SERPINB5, SMAD3, SMAD6, SMAD7, SNAI1, SOX4, STEAP1, TGFBI, TGFBR2, TGIF1, THBS1, TIMP1, TNF, TP53, TSPAN13, WNT5B, ZEB2
